Paper: PMC6581740
Gene lists read by software from the paper's tables and supplementary files (Rummagene). Names were converted to human gene symbols, whatever the organism studied; row order is not kept.

Column: mmc4.xlsx-PD-1-Symbol
Caption: 2011 and the estimated values were normalized to the bait (Figure 1I, iBAQ column; **Table S3**)  Table S3. iBAQ Values, Related to Figures 1, 2, and 4
Genes (1902): AAAS, AAR2, AARS1, ABCB10, ABCB7, ABCB8, ABCC1, ABCD3, ABCE1, ABCF2, ABCF3, ABLIM1, ACACA, ACACB, ACAD9, ACADVL, ACAP1, ACAT1, ACIN1, ACLY, ACO2, ACOT7, ACP1, ACSL1, ACSL3, ACSL4, ACSL5, ACTA1, ACTA2, ACTB, ACTBL2, ACTC1, ACTG2, ACTL6A, ACTN1, ACTN2, ACTN4, ACTR1A, ACTR2, ACTR3, ACTR3B, ADA, ADAM10, ADAR, ADD1, ADD3, ADGB, ADGRE5, ADPGK, ADRM1, ADSL, AFG2A, AFG3L2, AGK, AGPS, AHCY, AHSA1, AHSG, AIFM1, AIMP1, AIMP2, AIP, ALB, ALCAM, ALDH18A1, ALDH2, ALDH3A2, ALDOA, ALDOB, ALDOC, ALOX5, ALOX5AP, ALOXE3, ALYREF, AMFR, ANAPC1, ANKHD1, ANKLE2, ANKRD13A, ANKRD35, ANKRD44, ANKS1A, ANXA1, ANXA2, ANXA4, ANXA6, ANXA7, ANXA8, AP1G1, AP2B1, AP3S1, API5, APMAP, APOC3, APOL2, APOOL, ARCN1, ARF4, ARF5, ARF6, ARFGAP1, ARFGAP2, ARFGEF2, ARFIP1, ARG1, ARHGAP1, ARHGAP11A, ARHGAP15, ARHGAP30, ARHGAP4, ARHGAP45, ARHGAP9, ARHGDIA, ARHGDIB, ARHGEF1, ARHGEF2, ARHGEF6, ARHGEF7, ARL1, ARL6IP1, ARL6IP5, ARL8B, ARMC1, ARMC6, ARPC1A, ARPC1B, ARPC2, ARPC3, ARPC4, ARPC5, ARPC5L, ASAH1, ASMTL, ASNS, ATAD3A, ATAD3B, ATIC, ATL2, ATL3, ATP13A1, ATP1A1, ATP1A4, ATP1B3, ATP2A2, ATP2A3, ATP2B4, ATP5F1A, ATP5F1B, ATP5F1C, ATP5F1D, ATP5F1E, ATP5ME, ATP5MF, ATP5MG, ATP5MK, ATP5PB, ATP5PD, ATP5PF, ATP5PO, ATP6AP1, ATP6V1A, ATP6V1B2, ATP6V1H, ATP8A1, ATXN10, ATXN2L, AUP1, AZGP1, B2M, B4GALNT1, BAG2, BAG6, BANF1, BASP1, BAX, BCAP29, BCAP31, BCL2L13, BCLAF1, BCR, BDH1, BEST1, BICD1, BIRC6, BLMH, BRAT1, BRI3BP, BSG, BST2, BTAF1, BTK, BUB1, BUB3, BZW1, BZW2, C1QBP, C3, C4B, CACYBP, CAD, CALML5, CALR, CAMK2D, CAMK2G, CAND1, CAND2, CANX, CAP1, CAPG, CAPN1, CAPNS1, CAPRIN1, CAPZA1, CAPZA2, CAPZB, CARHSP1, CARMIL2, CASP14, CASP2, CASQ1, CASS4, CAT, CBL, CBLB, CBX3, CCDC47, CCDC50, CCDC51, CCDC88C, CCT2, CCT3, CCT4, CCT5, CCT6A, CCT7, CCT8, CD160, CD19, CD1C, CD2, CD22, CD247, CD274, CD38, CD3D, CD3E, CD3G, CD4, CD40, CD44, CD47, CD48, CD5, CD6, CD70, CD74, CD79B, CD81, CD82, CD84, CD99, CDC37, CDC42, CDC50A, CDK1, CDK5RAP3, CDK6, CDS2, CDSN, CELF1, CELF2, CEP170, CEP55, CEP85, CEP97, CEPT1, CERS2, CETN3, CFB, CFL1, CFL2, CGN, CHCHD2, CHCHD3, CHD4, CHI3L2, CHL1, CHMP4B, CHTOP, CIAO1, CIAO2B, CIP2A, CISD1, CISD2, CKAP2, CKAP4, CKAP5, CKB, CLASP1, CLASP2, CLIC1, CLIC4, CLINT1, CLIP1, CLPTM1, CLPTM1L, CLPX, CLTA, CLTB, CLTC, CLU, CNBP, CNDP2, CNFN, CNGA4, CNN2, CNOT1, CNOT10, CNOT2, CNOT3, CNP, COG1, COG5, COL1A1, COMMD3, COMMD4, COMT, COP1, COPA, COPB1, COPB2, COPE, COPG1, COPG2, COPS4, COPZ1, COQ8A, COQ9, CORO1A, CORO1B, CORO1C, CORO2A, CORO7, COTL1, COX4I1, COX5A, COX5B, COX6A1, COX6B1, COX6C, COX7A2, COXFA4, CP, CPS1, CPSF3, CPT1A, CPT2, CRABP2, CRACD, CROCC, CRYBG1, CS, CSDE1, CSE1L, CSK, CSRP1, CSTA, CSTB, CSTF2, CTSD, CTTN, CUL2, CUL3, CXCR4, CYB5A, CYB5B, CYB5R3, CYBB, CYC1, CYFIP2, CYP51A1, CYRIB, CYSTM1, DAD1, DAGLB, DAPK3, DARS1, DAZAP1, DBN1, DBNL, DBT, DCAF7, DCAKD, DCD, DCP1A, DCTN2, DDB1, DDOST, DDRGK1, DDX1, DDX17, DDX19A, DDX20, DDX21, DDX39A, DDX39B, DDX3X, DDX3Y, DDX5, DDX6, DECR1, DEF6, DENND4A, DENND5A, DHCR24, DHCR7, DHFR, DHODH, DHRS7, DHX15, DHX30, DHX9, DLAT, DLD, DLST, DNAAF5, DNAH5, DNAJA1, DNAJA2, DNAJA3, DNAJB1, DNAJB11, DNAJB6, DNAJC11, DNAJC5, DNAJC7, DNM1, DNM1L, DNM2, DOCK2, DOCK7, DOCK8, DPM1, DPYSL2, DSC1, DSC3, DSG1, DSP, DST, DSTN, DTX3L, DVL2, DYNC1H1, DYNC1I2, DYNLL1, EBI3, EBP, ECH1, ECPAS, EDC3, EDC4, EEF1A1, EEF1B2, EEF1D, EEF1G, EEF2, EFHD2, EFTUD2, EHD1, EHD4, EIF2S1, EIF2S2, EIF3A, EIF3B, EIF3C, EIF3D, EIF3E, EIF3F, EIF3G, EIF3H, EIF3I, EIF3L, EIF3M, EIF4A1, EIF4A3, EIF4B, EIF4E, EIF4E2, EIF4G1, EIF4G2, EIF4H, EIF5, EIF5A, EIF6, ELAVL1, ELMO1, ELOB, ELOC, EMC1, EMC7, EMD, ENDOD1, ENO1, ENO3, EPHX1, EPPK1, EPRS1, EPS15, ERAP1, ERCC6L, ERGIC1, ERH, ERLIN1, ERO1A, ERP44, ESYT1, ESYT2, ETFA, ETFB, ETFDH, EVL, EVPL, EWSR1, EXOC4, EZH1, EZR, F2, FABP5, FADS1, FADS2, FAF2, FAM107B, FAM120A, FAM162A, FAM184B, FAM3C, FANCD2, FANCI, FAR1, FARSA, FARSB, FAS, FASN, FASTKD2, FASTKD4, FAU, FBL, FBXO3, FBXO7, FBXW11, FCRLA, FDFT1, FDPS, FECH, FERMT3, FGB, FGG, FGR, FHOD1, FIP1L1, FIS1, FKBP11, FKBP4, FKBP8, FLG, FLG2, FLII, FLNA, FLNB, FLOT1, FLOT2, FMNL1, FN1, FOXP1, FPGS, FSCN1, FUBP1, FUBP3, FUS, FXR1, FXR2, FYB1, G3BP1, G3BP2, GAK, GALK1, GALNT2, GANAB, GANC, GAPDH, GAPVD1, GART, GATAD2B, GBF1, GBP2, GBP5, GCAT, GCN1, GCSAM, GDAP1, GDI2, GET3, GET4, GFPT1, GGA2, GGCT, GHITM, GIGYF2, GIMAP4, GIMAP8, GIT1, GLG1, GLIPR2, GLS, GLUD1, GLUL, GMFG, GNA13, GNAI2, GNAI3, GNAQ, GNB1, GNB2, GNG12, GNG5, GNMT, GNPAT, GOLGA2, GOLGA4, GORASP2, GOSR1, GOT1, GOT2, GPD2, GPI, GPN1, GPR171, GRAP2, GRB2, GRIPAP1, GRK6, GRPEL1, GSDMA, GSN, GSPT1, GTF2B, GTF2I, GTF3C3, GYPC, GZMB, H1-1, H1-3, H1-4, H1-5, HACD3, HACL2, HADHA, HADHB, HAGH, HAL, HARS1, HAT1, HAUS5, HAUS6, HAUS8, HAX1, HCCS, HCLS1, HCN4, HDAC1, HDLBP, HEATR1, HECTD1, HELLS, HERC1, HGH1, HIP1R, HK1, HK2, HLA-A, HLA-B, HLA-C, HLA-DPA1, HLA-DPB1, HLA-DQA1, HLA-DQB1, HLA-DRA, HLA-DRB1, HLA-DRB3, HLA-E, HLCS, HM13, HMGCS1, HMOX2, HNRNPA0, HNRNPA1, HNRNPA2B1, HNRNPA3, HNRNPAB, HNRNPC, HNRNPD, HNRNPDL, HNRNPF, HNRNPH1, HNRNPH3, HNRNPK, HNRNPL, HNRNPM, HNRNPR, HNRNPU, HNRNPUL1, HNRNPUL2, HOOK3, HP, HPRT1, HPS6, HRNR, HSD17B12, HSD17B4, HSD17B7, HSP90AA1, HSP90AB1, HSP90B1, HSPA14, HSPA4, HSPA4L, HSPA5, HSPA8, HSPA9, HSPB1, HSPBP1, HSPD1, HSPE1, HSPH1, HUWE1, HVCN1, HYOU1, IARS1, ICAM1, ICAM2, IDE, IDH1, IDH2, IDH3A, IFI16, IFIH1, IGF2BP1, IGF2BP3, IGF2R, IGSF8, IKZF1, IKZF3, IL16, IL2RA, IL2RG, ILF2, ILF3, IMMT, IMPDH1, IMPDH2, INPP4B, INPP5B, INPP5D, INPP5K, IPO11, IPO4, IPO5, IPO7, IPO9, IQGAP1, IQSEC1, IRAG2, IRAK1, IRF4, IRGM, ISYNA1, ITGA3, ITGA4, ITGA6, ITGAL, ITGB1, ITGB2, ITIH2, ITK, IVL, JAGN1, JAK1, JCHAIN, JUP, KARS1, KDM3B, KEAP1, KHDRBS1, KHSRP, KIF11, KIF21B, KIF23, KIF2A, KIF5B, KIFC1, KLHL7, KLK10, KNSTRN, KNTC1, KPLCE, KPNA2, KPNA3, KPNB1, KPRP, KRT1, KRT10, KRT12, KRT13, KRT14, KRT15, KRT16, KRT17, KRT19, KRT2, KRT23, KRT27, KRT31, KRT33A, KRT33B, KRT34, KRT35, KRT36, KRT4, KRT5, KRT6A, KRT6B, KRT7, KRT71, KRT72, KRT73, KRT74, KRT76, KRT77, KRT78, KRT79, KRT80, KRT84, KRT85, KRT86, KRT9, KRTAP11-1, KRTAP13-1, KRTAP13-2, KTN1, L2HGDH, LAD1, LAG3, LAMP1, LAMP2, LAMTOR1, LAMTOR3, LAP3, LARP1, LARP4, LARS1, LASP1, LAT, LBR, LCK, LCP1, LCP2, LDAH, LDHA, LDHB, LEMD2, LETM1, LGALS1, LGALS9, LIG1, LIMA1, LIMD2, LMAN1, LMAN2, LMBRD1, LMNA, LMNB1, LMO7, LNPEP, LNPK, LONP1, LPCAT1, LPCAT3, LPXN, LRBA, LRCH1, LRCH3, LRCH4, LRPPRC, LRRC15, LRRC59, LRRFIP1, LRRFIP2, LSM12, LSP1, LSR, LSS, LTF, LUC7L, LUC7L2, LUZP1, LY9, LYAR, LYN, LYZ, M6PR, MACF1, MACROH2A1, MAD2L1, MAGED1, MAGED2, MAIP1, MAP3K19, MAP7D1, MAPRE2, MARCKSL1, MAT1A, MAT2A, MATR3, MAVS, MBOAT7, MCCC1, MCCC2, MCM2, MCM3, MCM4, MCM5, MCM6, MCM7, MCRIP1, MDH1, MDH2, MDN1, MFF, MGAT2, MICAL1, MID1IP1, MIEN1, MIF, MKI67, MKNK1, MKRN2, MLEC, MLF2, MMGT1, MMS19, MOGS, MON2, MOV10, MPO, MPRIP, MPZL1, MRFAP1, MS4A1, MSH2, MSH6, MSMO1, MSN, MT-ATP6, MT-ATP8, MT-CO2, MT-CO3, MTA2, MTAP, MTCH2, MTDH, MTFR1, MTHFD1, MTHFD1L, MTHFS, MTOR, MTR, MTX1, MTX2, MUC5B, MVP, MYBBP1A, MYCBP, MYH1, MYH10, MYH11, MYH13, MYH14, MYH3, MYH4, MYH6, MYH7, MYH7B, MYH8, MYH9, MYL1, MYL10, MYL11, MYL12B, MYL4, MYL6, MYL6B, MYO18A, MYO1B, MYO1C, MYO1D, MYO1E, MYO1G, MYO5A, NAMPT, NAP1L1, NAP1L4, NAPA, NAPG, NASP, NBEAL2, NCAPD2, NCAPH, NCCRP1, NCLN, NDRG3, NDUFA10, NDUFA13, NDUFA5, NDUFA8, NDUFA9, NDUFAF2, NDUFAF3, NDUFAF4, NDUFB10, NDUFS1, NDUFS2, NDUFS3, NDUFS6, NDUFS7, NDUFS8, NDUFV1, NDUFV2, NELFCD, NFKB1, NFKB2, NHP2, NIBAN2, NIPSNAP1, NIPSNAP2, NME1, NME2, NME3, NNT, NONO, NOP56, NOP58, NPEPPS, NPM1, NPM3, NRAS, NRBP1, NSDHL, NSF, NSFL1C, NSUN2, NTPCR, NUBP2, NUCB1, NUCLEOLIN, NUDC, NUFIP2, NUMA1, NUP107, NUP133, NUP155, NUP188, NUP205, NUP210, NUP214, NUP54, NUP62, NUP88, NUP93, OAS2, OBI1, OBSCN, OCIAD1, OGDH, OGFR, OGT, OPA1, OS9, OSBPL8, OSBPL9, OSTC, OTUB1, OXA1L, OXSR1, P4HB, PA2G4, PAAF1, PABPC1, PABPC4, PABPN1, PAFAH1B1, PAG1, PAICS, PALM2AKAP2, PAM16, PANK4, PANX1, PARP1, PARP10, PARP9, PBXIP1, PC, PCBP1, PCBP2, PCCA, PCCB, PCM1, PCMT1, PCNA, PDCD1, PDCD6IP, PDHA1, PDHB, PDIA3, PDIA4, PDIA6, PDLIM1, PDLIM2, PDS5A, PDXDC1, PEG10, PELO, PEX14, PEX19, PEX3, PEX5, PEX7, PFDN2, PFKL, PFKP, PFN1, PGAM1, PGAM5, PGD, PGK1, PGK2, PGM1, PGRMC1, PGRMC2, PHB1, PHB2, PHGDH, PHKB, PIGQ, PIGR, PIK3AP1, PIK3R4, PIP, PITPNB, PJA2, PKM, PKP1, PKP3, PLAA, PLEC, PLIN2, PLIN3, PLP2, PLS3, PML, PNKD, PNPLA6, POF1B, POLD1, POLDIP3, POLR1C, POLR2B, POR, POTEJ, PPFIA1, PPIA, PPID, PPL, PPM1B, PPM1G, PPP1CA, PPP1CB, PPP1CC, PPP1R12A, PPP1R12B, PPP1R12C, PPP1R18, PPP1R9B, PPP2CA, PPP2R1A, PPP2R1B, PPP2R2A, PPP6C, PPP6R1, PPP6R3, PPT1, PRADC1, PRAF2, PRDX1, PRDX2, PRDX4, PRDX5, PRDX6, PREB, PREP, PRIM1, PRKACA, PRKACB, PRKAG1, PRKAR1A, PRKAR2A, PRKAR2B, PRKCSH, PRKD2, PRKDC, PRMT1, PRMT5, PRORP, PROS1, PRPF19, PRPF40A, PRPF6, PRPF8, PRPS1, PRRC1, PRRC2C, PRSS3, PSAT1, PSD4, PSMA1, PSMA2, PSMA3, PSMA4, PSMA5, PSMA6, PSMA7, PSMB1, PSMB10, PSMB2, PSMB3, PSMB4, PSMB5, PSMB6, PSMB7, PSMB8, PSMB9, PSMC1, PSMC2, PSMC3, PSMC4, PSMC5, PSMC6, PSMD1, PSMD10, PSMD11, PSMD12, PSMD13, PSMD14, PSMD2, PSMD3, PSMD4, PSMD5, PSMD6, PSMD7, PSMD8, PSME1, PSME2, PSME3, PTBP1, PTDSS1, PTGES2, PTGES3, PTK2B, PTMA, PTPN1, PTPN11, PTPN6, PTPRB, PTPRC, PTPRCAP, PTPRK, PTRH2, PUM1, PUM2, PURB, PYGB, RAB10, RAB11B, RAB11FIP1, RAB14, RAB18, RAB1A, RAB1B, RAB21, RAB2A, RAB35, RAB3GAP1, RAB3GAP2, RAB5B, RAB5C, RAB6A, RAB7A, RAB8A, RAB8B, RAC2, RACGAP1, RACK1, RAD23B, RAE1, RALA, RALY, RAN, RANBP1, RANBP2, RANGAP1, RAP1A, RAP1B, RAP1GDS1, RAP2B, RAPH1, RARS1, RASAL3, RASSF5, RBBP4, RBBP7, RBCK1, RBM14, RBM25, RBM3, RBM39, RBM4, RBM8A, RBMX, RCC2, RCN2, RDH11, RDH13, RDH14, REEP5, RELA, RELB, RER1, REV1, RFC2, RFC3, RFC4, RFT1, RFTN1, RGN, RHOA, RHOG, RIC8A, RIPK3, RNF126, RNF213, RNF214, RNH1, RNPS1, ROMO1, RP2, RPL10, RPL10A, RPL11, RPL12, RPL13, RPL13A, RPL14, RPL15, RPL17, RPL18, RPL18A, RPL19, RPL21, RPL22, RPL22L1, RPL23, RPL23A, RPL24, RPL26, RPL27, RPL27A, RPL28, RPL29, RPL3, RPL30, RPL31, RPL32, RPL34, RPL35, RPL35A, RPL36, RPL36A, RPL37A, RPL38, RPL39, RPL4, RPL5, RPL6, RPL7, RPL7A, RPL8, RPL9, RPLP0, RPLP1, RPLP2, RPN1, RPN2, RPS10, RPS11, RPS12, RPS13, RPS14, RPS15, RPS15A, RPS16, RPS17, RPS18, RPS19, RPS2, RPS20, RPS21, RPS23, RPS24, RPS25, RPS26, RPS27, RPS27A, RPS27L, RPS28, RPS29, RPS3, RPS3A, RPS4X, RPS5, RPS6, RPS7, RPS8, RPS9, RPSA, RRAS2, RRBP1, RRM1, RRM2, RRM2B, RSL1D1, RTCB, RTN3, RTN4, RTP4, RTRAF, RUFY1, RUVBL1, RUVBL2, S100A11, S100A14, S100A16, S100A7, S100A8, S100A9, S1PR4, SACM1L, SAFB, SAMHD1, SAMM50, SAR1A, SAR1B, SATB1, SBSN, SCAMP1, SCAMP2, SCAMP3, SCCPDH, SCD, SCFD1, SCIN, SCN2A, SCO1, SCPEP1, SCRIB, SCYL1, SCYL2, SDF2L1, SDF4, SDHA, SDHB, SEC11A, SEC22B, SEC23IP, SEC61A1, SEC61B, SEC62, SEC63, SEL1L, SELENOF, SEMG1, SEMG2, SERBP1, SERINC1, SERPINB12, SERPINB13, SERPINB3, SERPINB4, SERPINB5, SERPINC1, SERPINF1, SERPING1, SET, SF1, SF3A1, SF3B1, SF3B3, SF3B4, SFN, SFPQ, SFT2D2, SFXN1, SFXN3, SFXN4, SGTA, SGTB, SH3BGRL, SH3BGRL3, SH3GLB1, SH3GLB2, SIGMAR1, SIPA1, SIPA1L1, SIPA1L3, SIT1, SKIC2, SKIC3, SKIC8, SKP1, SLAMF1, SLAMF6, SLC16A1, SLC16A3, SLC1A4, SLC1A5, SLC22A23, SLC25A1, SLC25A10, SLC25A11, SLC25A12, SLC25A13, SLC25A19, SLC25A3, SLC25A4, SLC25A5, SLC25A6, SLC27A4, SLC29A1, SLC2A1, SLC2A3, SLC2A5, SLC35E1, SLC35F2, SLC35F6, SLC38A1, SLC39A14, SLC39A8, SLC3A2, SLC7A1, SLC7A5, SLIRP, SMARCA5, SMARCC1, SMARCC2, SMARCE1, SMC2, SMC4, SNAP23, SNAP29, SND1, SNRNP200, SNRNP40, SNRNP70, SNRPA1, SNRPB2, SNRPC, SNRPD1, SNRPD2, SNRPD3, SNRPE, SNRPF, SNU13, SNX1, SNX2, SNX3, SOAT1, SOD1, SPAG5, SPAG9, SPC24, SPCS2, SPCS3, SPECC1L, SPN, SPRR1A, SPRR1B, SPRR2D, SPTAN1, SPTBN1, SPTBN2, SPTLC1, SPTLC2, SQLE, SQOR, SQSTM1, SRP54, SRP68, SRP72, SRPRA, SRPRB, SRRM2, SRRT, SRSF1, SRSF10, SRSF2, SRSF3, SRSF5, SRSF6, SRSF7, SRSF9, SSB, SSBP1, SSH2, SSR1, SSR3, SSR4, ST13, STAT1, STAT3, STAT4, STAT5B, STAT6, STAU1, STAU2, STIM1, STING1, STIP1, STK17B, STK26, STK39, STMN1, STMN2, STOML2, STRAP, STT3A, STT3B, STX12, STX4, STX7, STXBP3, SUB1, SUCLA2, SUCLG1, SUGT1, SUN2, SVIL, SYAP1, SYMPK, SYNCRIP, SYNE2, SYNGR2, SYNPO, SYPL1, TAF15, TAGLN2, TALDO1, TAP1, TAP2, TAPBP, TARDBP, TBC1D10A, TBC1D15, TBC1D9B, TBCB, TBCD, TBCE, TBK1, TBL2, TCF12, TCOF1, TCP1, TECR, TELO2, TERB1, TES, TEX264, TFRC, TGM1, TGM3, TGOLN2, THEMIS, THRAP3, THY1, TIMM13, TIMM21, TIMM23, TIMM44, TIMM50, TIMM9, TIMMDC1, TKFC, TKT, TKTL1, TLN1, TM9SF2, TM9SF3, TM9SF4, TMCO1, TMED1, TMED10, TMED2, TMED3, TMED4, TMED5, TMED7, TMED9, TMEM109, TMEM14C, TMEM205, TMEM33, TMEM41B, TMEM43, TMEM70, TMF1, TMOD2, TMOD3, TMPO, TMT1A, TMX1, TMX3, TNFRSF18, TNFRSF4, TNIP1, TNNC2, TNPO1, TNPO2, TNPO3, TNS3, TOLLIP, TOMM20, TOMM22, TOMM34, TOMM40, TOMM70, TOP1, TOP2A, TOP2B, TOR1AIP1, TPD52, TPD52L2, TPI1, TPM1, TPM2, TPM3, TPM4, TPP1, TPP2, TPR, TPRN, TPT1, TRA2A, TRA2B, TRABD, TRADD, TRAF1, TRAP1, TREX2, TRIM25, TRIM28, TRIM29, TRIM32, TRIP12, TRIP13, TSG101, TSPAN14, TSPAN7, TST, TTC1, TTF2, TTI1, TTLL12, TUBA1A, TUBA1C, TUBA4A, TUBAL3, TUBB, TUBB2A, TUBB3, TUBB4A, TUBB4B, TUBB6, TUFM, TWF1, TWF2, TXN, TXNDC5, TXNL1, TYMP, TYW1, U2AF1, UACA, UBA1, UBAP2L, UBASH3A, UBE2J1, UBL4A, UBQLN1, UBQLN2, UBQLN4, UBR3, UBR4, UBR5, UBXN4, UCHL5, UCK2, UFL1, UGGT1, UHRF1, UMPS, UNC13D, UNC45A, UPF1, UQCR10, UQCRB, UQCRC1, UQCRC2, UQCRFS1, UQCRH, USO1, USP10, USP11, USP14, USP22, USP24, USP4, USP5, USP9X, VAC14, VAMP3, VAMP8, VAPA, VAPB, VARS1, VASP, VAT1, VAV1, VCL, VCP, VCPIP1, VDAC1, VDAC2, VDAC3, VIM, VIRMA, VKORC1, VMA21, VPS13C, VPS16, VPS29, VPS35, VPS4A, VPS51, VPS52, WARS1, WDFY4, WDR1, WDR62, WIPI2, WRNIP1, XPO1, XPO5, XPO6, XPO7, XPOT, XRCC5, XRCC6, YBX1, YBX3, YIPF5, YLPM1, YTHDF2, YTHDF3, YWHAB, YWHAE, YWHAG, YWHAH, YWHAQ, YWHAZ, ZAP70, ZC3HAV1, ZDHHC6, ZMPSTE24, ZW10, ZYX

Column: mmc4.xlsx-BTLA-Symbol
Caption: 2011 and the estimated values were normalized to the bait (Figure 1I, iBAQ column; **Table S3**)  Table S3. iBAQ Values, Related to Figures 1, 2, and 4
Genes (383): AARS1, ABLIM1, ACACA, ACACB, ACTBL2, ACTL6A, ACTN1, ACTN4, ACTR2, ACTR3, ADRM1, AHSG, AIFM1, ALB, ALDH2, ALDOA, ANXA1, ANXA2, ARF5, ARHGAP45, ARHGEF1, ARPC1A, ARPC1B, ARPC2, ARPC3, ARPC4, ARPC5, ARPC5L, ATP1A1, ATP2A2, ATP5F1A, ATP5F1B, ATP5F1D, ATP5PB, ATP5PO, ATXN2L, B2M, BCAP31, BSG, BTLA, CAD, CALR, CANX, CAPZA1, CAPZA2, CAPZB, CCDC50, CCT2, CCT3, CCT4, CCT5, CCT6A, CCT8, CD5, CFL1, CHMP4B, CLINT1, CLTC, COPA, COPB2, CORO1A, COX4I1, CSE1L, CYB5A, DDX21, DDX39A, DDX3X, DDX5, DDX6, DNAJA1, DOCK8, DSP, EEF1A1, EEF1D, EEF1G, EEF2, EFHD2, EIF2S1, EIF3H, EIF4A1, EPRS1, ESYT1, EVL, FAM107B, FAR1, FASN, FERMT3, FLII, FLNA, FMNL1, GAPDH, GBP2, GCN1, GIMAP4, GNAI2, GNB2, GRAP2, GRB2, GRPEL1, GSN, H1-1, H1-5, HADHA, HAGH, HAL, HCLS1, HNRNPA1, HNRNPA3, HNRNPAB, HNRNPF, HNRNPK, HNRNPM, HNRNPU, HSP90AA1, HSP90AB1, HSP90B1, HSPA5, HSPA8, HSPA9, HSPD1, HSPH1, IKZF1, IKZF3, IL16, IMMT, IMPDH2, IPO5, IQGAP1, IRGM, ISYNA1, ITGAL, ITGB2, JUP, KHSRP, KPNB1, KRT1, KRT10, KRT12, KRT13, KRT14, KRT16, KRT17, KRT2, KRT31, KRT33A, KRT33B, KRT34, KRT35, KRT4, KRT5, KRT6A, KRT71, KRT72, KRT76, KRT77, KRT79, KRT80, KRT84, KRT85, KRT86, LAD1, LAMP1, LBR, LCK, LCP1, LDHA, LMNB1, LSM12, LSP1, LUZP1, MCCC1, MCCC2, MCM3, MCM5, MCM7, MCRIP1, MT-ATP8, MVP, MYBBP1A, MYH10, MYH11, MYH14, MYH9, MYL12B, MYL6, MYO18A, MYO1C, MYO1G, MYO5A, MYOF, NCAPD2, NCCRP1, NPM1, NSF, NUCLEOLIN, NUFIP2, PABPC1, PAICS, PC, PCBP1, PCBP2, PCCA, PCCB, PCMT1, PCNA, PDCD6IP, PDIA3, PFKP, PGK1, PHB1, PHB2, PHGDH, PKM, PKP1, PLEC, PPIA, PPP1CA, PPP1CB, PPP1CC, PPP1R12A, PPP1R18, PPP1R9B, PPP2R1A, PPP6R1, PRDX1, PRDX2, PSMA3, PSMA5, PSMA6, PSMB10, PSMB6, PSMB8, PSMC1, PSMC2, PSMC5, PSMC6, PSMD1, PSMD11, PSMD12, PSMD14, PSMD2, PSMD3, PSMD4, PTMA, PTPN11, PTPN6, PTPRC, RAB10, RAB14, RAB2A, RAC2, RANBP1, RAP1B, RASAL3, RBBP7, RBM25, RPL10A, RPL11, RPL12, RPL13, RPL13A, RPL14, RPL15, RPL17, RPL18, RPL18A, RPL19, RPL21, RPL23, RPL23A, RPL24, RPL26, RPL27A, RPL28, RPL29, RPL3, RPL31, RPL34, RPL35A, RPL4, RPL6, RPL7, RPL7A, RPL8, RPL9, RPLP0, RPLP2, RPN1, RPS11, RPS13, RPS14, RPS16, RPS18, RPS19, RPS2, RPS20, RPS23, RPS28, RPS3, RPS4X, RPS6, RPS7, RPS8, RPSA, RRAS2, RUVBL1, RUVBL2, S100A14, S100A16, SATB1, SDHA, SERBP1, SET, SFN, SFPQ, SFXN1, SIPA1, SKP1, SLC16A1, SLC25A12, SLC25A3, SLC25A5, SLC3A2, SMC4, SPN, SPTAN1, SPTBN1, SRRM2, SRSF1, SSB, ST13, STAT1, STING1, STIP1, STOML2, SUB1, SVIL, TAGLN2, TAP1, TAP2, TAPBP, TARDBP, TBCE, TCP1, TES, TFRC, TGM1, TGM3, THY1, TIMM13, TIMM50, TLN1, TMED9, TMOD3, TMPO, TNPO1, TOP2A, TPI1, TPM3, TRAP1, TRIM28, TUBA4A, TUBB, TUBB4B, TUFM, TXN, TYW1, UQCRC2, VCP, VDAC1, VDAC3, VIM, XPO1, YBX1, YTHDF3, YWHAB, YWHAE, YWHAG, YWHAH, YWHAQ, YWHAZ, ZAP70, ZC3HAV1

Column: mmc5.xlsx-TableS4_sel-hgnc_symbol
Caption: Table S4. SILAC-Based Analysis of the Jurkat or Raji Cell Origin of the Quantitatively Major Components of the PD-1 Signalosome, Related to Figures 4 and S4See STAR Methods for details
Genes (5): CD274, GRB2, PDCD1, PTPN11, PTPN6
